Paper: PMC6998394
Gene lists read by software from the paper's tables and supplementary files (Rummagene). Names were converted to human gene symbols, whatever the organism studied; row order is not kept.

Column: MOL2-14-277-s002.docx-0-Gene
Caption: normalized to the expression of GAPDH (glyceraldehyde‐3‐phosphate dehydrogenase). Primer sequences are shown in Table **S1**  Table S1. Primer sequences for qRT‐PCR analyses of human mRNA. Table S2. Primer sequences for ChIP‐qPCR analyses  Click here for additional data file
Genes (9): MYC DLL3 NKX2-1 BCL2L11 NEUROD1 CALCA ASCL1 GAPDH BCL2

Column: MOL2-14-277-s002.docx-1-Gene
Genes (8): KRT4 CAVIN2 SFTPB NCAM1 NFIB CALCA HBB DLL3
